Paper: PMC8843897
Source: Rummagene, which extracts columns of genes from supplementary tables. Genes are given as human symbols even where the study used another organism, and not in the table's order.

Column: mmc1.docx-1-Gene
Caption: Multimedia component 1
Genes (13): CD276 CTLA4 VTCN1 HHLA2 CD28 ICOSLG CD86 ICOS PDCD1 PDCD1LG2 TMIGD2 CD80 CD274
